Paper: PMC10951445
Source: Rummagene, which extracts columns of genes from supplementary tables. Genes are given as human symbols even where the study used another organism, and not in the table's order.

Column: mmc1.xlsx-Table_S3-Table_S3_The_top50_genes_for_four_cell_types_of_PBMCs
Genes (172): ACRBP ADAM28 AIF1 AKAP19 APLP2 ARL4C BANK1 BCL11A BCL11B BEX3 BIRC3 BLK C12orf57 CAVIN2 CCL4 CCL5 CD14 CD2 CD22 CD24 CD247 CD37 CD3D CD3E CD3G CD40 CD7 CD79A CD79B CD9 CFD CLDN5 CLEC12A CLEC1B CLU CMC1 CMTM5 COTL1 CSF3R CST3 CST7 CSTA CTSA CTSS CTSW CYBB DAB2 DUSP1 DUSP6 EAF2 ETS1 EVL F13A1 FCER1G FCER2 FCN1 FGFBP2 FGL2 FOS FTH1 FTL GIMAP7 GNG11 GNG7 GNLY GP9 GRN GZMA GZMB GZMH GZMM H2AC6 HCST HLA-DRA HOPX HVCN1 IFITM1 IFITM3 IGSF6 IL2RG IL32 IL7R ITGA2B JCHAIN KCTD12 KIF2A KLRB1 KLRD1 LCK LDHB LGALS2 LGALS3 LIMS1 LST1 LYZ MAFB MAP3K7CL MARCKS MMD MNDA MPEG1 MPIG6B MPP1 MS4A1 MS4A6A MS4A7 MTURN MYL9 NAMPT NCF1 NCF2 NCOR2 NIBAN3 NKG7 NRGN NT5C3A ODC1 P2RX5 PAX5 PF4 PGRMC1 PLAAT4 PLPP5 PPBP PRF1 PRKAR2B PSAP PTCRA PYHIN1 RAB27B RALGPS2 RGS10 RGS18 RGS2 RORA RPS3 RUFY1 S100A12 S100A6 S100A8 S100A9 SAMD3 SAT1 SERPINA1 SKAP1 SLFN5 SNCA SPARC SPIB SPOCK2 STX7 SWAP70 SYNE2 TCF4 TCF7 TCL1A TKT TLE5 TLN1 TMEM40 TNFAIP2 TNFRSF13C TPM4 TREML1 TSC22D1 TUBA4A TUBB1 TYMP TYROBP VCAN VCL VPREB3

Column: mmc1.xlsx-Table_S3-Unnamed_7
Genes (186): ACRBP ADAM28 AIF1 AKAP19 APLP2 ARL4C BANK1 BCL11A BCL11B BEX3 BIRC3 BLK C12orf57 CAVIN2 CCL4 CCL5 CD14 CD2 CD22 CD24 CD247 CD37 CD3D CD3E CD3G CD40 CD7 CD74 CD79A CD79B CD9 CFD CLDN5 CLEC12A CLEC1B CLU CMC1 CMTM5 COTL1 CSF3R CST3 CST7 CSTA CTSA CTSS CTSW CYBB DAB2 DUSP1 DUSP6 EAF2 ETS1 EVL F13A1 FCER1G FCER2 FCN1 FGFBP2 FGL2 FOS FTH1 FTL GIMAP7 GNG11 GNG7 GNLY GP9 GPX1 GRN GZMA GZMB GZMH GZMM H2AC6 HCST HLA-DMA HLA-DMB HLA-DPA1 HLA-DPB1 HLA-DQA1 HLA-DQA2 HLA-DQB1 HLA-DRA HLA-DRB1 HOPX HVCN1 IFITM1 IFITM3 IGSF6 IL2RG IL32 IL7R ITGA2B JCHAIN KCTD12 KIF2A KLRB1 KLRD1 LCK LDHB LGALS2 LGALS3 LIMS1 LST1 LTB LYZ MAFB MAP3K7CL MARCKS MEF2C MMD MNDA MPEG1 MPIG6B MPP1 MS4A1 MS4A6A MS4A7 MTURN MYL9 NAMPT NCF1 NCF2 NCOA4 NCOR2 NIBAN3 NKG7 NRGN NT5C3A ODC1 P2RX5 PAX5 PDLIM1 PF4 PGRMC1 PLAAT4 PLPP5 PPBP PRF1 PRKAR2B PSAP PTCRA PYHIN1 RAB27B RALGPS2 RGS10 RGS18 RGS2 RORA RPS3 RUFY1 S100A12 S100A6 S100A8 S100A9 SAMD3 SAT1 SERPINA1 SKAP1 SLFN5 SNCA SPARC SPIB SPOCK2 STX7 SWAP70 SYNE2 TCF4 TCF7 TCL1A TKT TLE5 TLN1 TMEM40 TNFAIP2 TNFRSF13C TPM4 TREML1 TSC22D1 TUBA4A TUBB1 TYMP TYROBP VCAN VCL VPREB3

Column: mmc1.xlsx-Table_S7-Table_S7_The_differentially_expressed_genes_for_CD4_Tn
Genes (135): ALDOA ARHGDIB ARHGEF1 ARID5B ATP5F1D BCL2 BOD1L1 BRI3 BTG1 C1QBP C1orf56 CCDC85B CD3E CD69 CD81 CDV3 CISH CITED4 CLEC2B CLIC1 CSNK1G2 CXCR4 CYBA DDX17 DDX3X DDX3Y DEK DUS1L DUT EEF1A1 EIF1AY EIF3L EVL FAM107B FAM13A FOXP1 FYB1 FYN GADD45GIP1 GIMAP4 GNAS GPRIN3 GRAMD1A H1-10 H1-4 H2AC20 H2AC6 H4C3 HLA-B IER2 IFI44L IFITM1 IFITM2 IL32 IL7R ISG15 JAK1 JUN JUNB JUND KLF2 KLF6 KRT10 LAPTM5 LAT LCK LIMD2 LITAF LPAR6 LPIN2 LRRN3 LTB MAP2K2 MCL1 MT-CYB MT-ND1 MT-ND3 MT-ND4 MT-ND6 MTDH NCK2 NCOR2 NELL2 NFKBIA NOP53 NSMCE3 PCSK7 PIM1 PNRC1 POLR2J3 PRELID1 PRMT2 PSIP1 PTP4A2 RESF1 RNASET2 RPL11 RPL17 RPL27A RPL31 RPL4 RPS17 RPS26 RPS3A RPS4Y1 S100A10 S100A11 S100A6 SAMD9L SARAF SERP1 SESN3 SET SH3BP5 SIRAL2 SLC25A45 SMCHD1 SOCS1 STAT1 STK17A STMN3 SUN2 TCF7 TERF2IP TGFBR2 TLE5 TMEM238 UBE2M UCP2 UGCG UPF3A URI1 VIM XAF1 YBX1

Column: mmc1.xlsx-Table_S8-Table_S8_The_differentially_expressed_genes_for_CD8_Tn
Genes (153): ABLIM1 ACTN1 AKIRIN1 ANKRD11 ANKRD44 ANXA1 APBA2 ARL6IP5 ATP5F1D BCL2 BOD1L1 BRI3 BTG1 C1QBP CAST CCDC85B CCL5 CD3E CD69 CD81 CD8A CD8B CDV3 CITED4 CLEC2D CLIC1 CORO1A CSNK1G2 CTSW CXCR4 CYBA DDX17 DDX3Y DEK DUS1L EEF1A1 EEF1B2 EIF3F EIF3L EMP3 EVL FBL FOS FTH1 GIMAP4 GNAS GPR183 GPRIN3 GRAMD1A GRK6 H1-10 H1-2 H1-3 H1-4 H2AC20 H2AC6 H4C3 H4C5 HNRNPAB IER2 IFITM1 IFITM2 IL7R ISG15 ITGB1 ITM2B JAK1 JUN JUNB KLF2 KLF6 KRT10 LAT LCK LDHB LIMD2 LRRN3 LTB MAP2K2 MAZ MBD2 MT-CO1 MT-CO2 MT-CO3 MT-CYB MT-ND1 MT-ND3 MT-ND4 MT-ND5 MYL12A MYL12B NCK2 NELL2 NFKBIA NOP53 NUCB2 PASK PCSK7 PIK3IP1 PKN1 PNISR PNN PNRC1 POLR2J3 PRELID1 PRKCA PRMT2 PSMA7 PTP4A2 RBM25 RNASET2 RPL11 RPL17 RPL27A RPL31 RPL37A RPL4 RPS17 RPS26 RPS3A RPS4Y1 S100A10 S100A11 S100A4 S100A6 S100A9 SARAF SERP1 SESN3 SH3BP5 SIRAL2 SLC25A45 SOCS1 SRRM2 STK17A STMN3 SUN2 SYNE2 TCF7 TERF2IP TLE5 TMA7 TMEM238 TRABD2A TRAT1 TSPAN32 TTC14 UBALD2 UBE2M UCP2 URI1 VIM YBX1

Column: mmc1.xlsx-Table_S9-Table_S9_The_differentially_expressed_genes_for_NK2
Genes (149): ACTB ADGRG1 AKT1 ANKRD11 APBA2 ARHGDIA ARHGDIB ARL4C ARL6IP1 ATP5F1D BCAP31 BCL9L BIN2 BOD1L1 BORCS7 BRD7 BSG BTG1 CBX6 CD2 CD247 CD3D CD3G CD81 CDV3 CENPB CEP78 CREBBP CSK CSNK1G2 CST7 DAZAP2 DDX3Y DIP2A DUS1L DUSP1 EEF1A1 EEF2 EIF1AY ERAP2 EXOSC6 FAM89B FCGR3A FGFBP2 FOSB GK5 GNAS GRK2 GRK6 GZMK H4C3 HIPK2 IFI44L IFITM2 IFITM3 IL32 ISG20 ITGB2 JAK1 JUN JUND KLF13 KLF2 LAIR1 LAPTM4A LBH LCK LIMD2 LITAF LSP1 LYAR MAP2K2 MAZ MBD2 METRNL MT-CO1 MT-CO2 MT-CO3 MT-CYB MT-ND1 MT-ND3 MT-ND4 MYO1F NCOR2 NFATC3 NHERF1 NMUR1 PCBP2 PCSK7 PDCD7 PET100 PGK1 PKN1 PNRC1 POLR2J3 PPDPF PPP1R15A PRKCH PRMT2 PSMF1 PTGDS PTP4A2 QKI RBM38 RHOC RNF169 RNF187 RPL13A RPL17 RPL27A RPL31 RPL4 RPS11 RPS17 RPS20 RPS26 RPS3A RPS4X RPS4Y1 S100A11 S100A9 SARAF SHKBP1 SIRAL2 SLC25A45 SLC2A4RG SPN SPON2 SRGN SRM SSBP3 STK17A STK24 SUN2 TLE5 TMEM230 TMEM238 TPGS1 TSC22D4 TTC38 TYMP UBALD2 UBE2M URI1 UTY VIM YBX1 ZBTB16 ZBTB7A

Column: mmc1.xlsx-Table_S11-Table_S11_The_differentially_expressed_genes_for_CD14_Mono
Genes (757): ABRACL ABTB1 ACAA1 ACAP1 ACBD3 ACP5 ACTB ACTG1 ADAM17 ADAR ADGRE5 ADISSP ADK AFG3L2 AGFG1 AHNAK AHR AKIRIN1 AKIRIN2 ALYREF AMPD2 ANAPC5 ANKRD12 ANKRD13A ANKRD13D ANPEP ANTKMT ANXA1 ANXA2 ANXA4 ANXA5 APLP2 APOBEC3A APOL6 ARAP1 ARF6 ARHGAP4 ARHGEF3 ARL14EP ARL6IP5 ARPC4 ARPC5 ASCL2 ASGR1 ATF3 ATF6B ATP11B ATP1B3 ATP2B1 ATP5F1D ATP5IF1 ATP5MC3 ATP5MF ATP5MK ATP6V0D1 ATP6V1F B2M B3GNT2 BAG1 BAZ1A BCL10 BCL7C BIRC3 BLOC1S1 BLTP2 BLVRA BRD4 BRD9 BRI3 BST2 BTF3 BTG1 BTG2 C12orf57 C1QBP C1orf122 C3AR1 CABIN1 CALHM2 CALHM6 CALM1 CALM2 CALM3 CALR CAPN2 CAPZA2 CARD16 CAST CAVIN2 CBR1 CBX6 CCDC6 CCDC82 CCDC85B CCDC88B CCNL1 CCNY CD300LF CD44 CD63 CD68 CD74 CD83 CD93 CD99 CDK11A CDKN1A CDV3 CEBPB CFD CFP CHCHD10 CHIC2 CHMP4B CHMP5 CIAO2B CIRBP CIRSR CLEC12A CLEC2B CLEC4D CLEC4E CLIC1 CLMN CLTA CLTB CMPK2 COA6 COPRS COX5A COX5B COX7A2 COX7B COX7C COXFA4 CPEB4 CPNE1 CPPED1 CREG1 CRIP1 CSF3R CST3 CSTB CTCF CTSD CTSZ CUL1 CXCR4 CYBA CYP1B1 CYSLTR1 DAAM1 DAZAP2 DBI DDX17 DDX3X DDX3Y DDX60 DDX60L DEK DENND6B DGKZ DHRS4L2 DIAPH1 DIPK2A DNAJA1 DNAJB1 DNAJC1 DNAJC15 DOCK11 DPEP2 DPYSL2 DRAP1 DTX3L DUS1L DUSP1 DUSP2 DUSP6 DUT DYNC1LI1 DYNLL1 DYNLT1 ECI1 EEF1A1 EEF1B2 EEF2 EFHD2 EGR1 EGR2 EHBP1L1 EIF1 EIF1AY EIF2AK2 EIF3L EIF4B ELOVL5 EMP3 EPB41L3 EPSTI1 ERO1A ESYT2 ETS2 EVA1B EZR F13A1 FAM13A FAM174C FAM217B FAR2 FAS FBXL5 FCGR1A FCGR3A FCN1 FDX1 FGL2 FGR FKBP1A FKBP5 FLT3 FOS FOSB FRAT2 FTH1 FXYD5 GABARAP GADD45GIP1 GBP1 GBP2 GBP3 GBP4 GBP5 GCH1 GGA1 GIMAP2 GIMAP4 GIMAP7 GMFG GNA13 GNAI2 GNAI3 GNG5 GPAT3 GPCPD1 GRN GSPT1 GSTO1 GTF3A GUK1 H2AZ2 H4C3 HBEGF HCLS1 HEBP2 HELZ2 HERC5 HIPK2 HIPK3 HLA-A HLA-B HLA-C HLA-DMA HLA-DPA1 HLA-DPB1 HLA-DQA2 HLA-DQB1 HLA-DRA HLA-DRB1 HLA-DRB5 HMGN1 HNRNPA1 HNRNPA2B1 HNRNPAB HNRNPD HNRNPDL HNRNPH1 HNRNPU HSH2D HSP90AA1 HSPA8 ICAM2 ICAM3 ID2 IFI16 IFI30 IFI35 IFI44 IFI44L IFI6 IFIH1 IFIT1 IFIT2 IFIT3 IFIT5 IFITM2 IFITM3 IFNGR1 IFNGR2 IGFBP7 IGSF6 IL13RA1 IL15 IL1B IL27RA IL6R INPP5D IQGAP2 IRF1 IRF7 ISG15 ITGA4 ITM2B JAK1 JAK2 JAML JDP2 JOSD1 JOSD2 JUN JUND KBTBD11 KDM1B KHDRBS1 KIAA0319L KIF22 KLF11 KLF13 KLF2 KLF3 KLF6 KLF9 KRAS KRT10 KTN1 LACTB LAMP2 LAMTOR2 LAP3 LDLR LENG8 LGALS2 LGALS3 LGALS3BP LGALS9 LHFPL2 LIPA LITAF LRMDA LRRC75A LRRC8C LRRFIP1 LRRFIP2 LUC7L3 LY6E LY86 LYL1 LYSMD2 LYZ MAFB MALT1 MAN1A1 MAN2C1 MAP3K8 MAP4K4 MARCKS MBD3 MBP MCRIP2 MCUB MDM2 MDM4 MEGF9 MFAP1 MFN1 MGST3 MIF MLXIP MPPE1 MRPL21 MRPL41 MRPS18C MS4A6A MS4A7 MSRA MSRB2 MT-ATP6 MT-ATP8 MT-CO1 MT-CO2 MT-CO3 MT-CYB MT-ND1 MT-ND2 MT-ND3 MT-ND4 MT-ND5 MT2A MTDH MTHFD2 MTIF3 MTSS1 MX1 MX2 MXD1 MYH9 MYL12A MYL12B MYL6 MYO1F MYO9B MYOF MZT2B NAMPT NCF1 NCOA3 NCOA7 NCOR2 NDUFA1 NDUFA12 NDUFAF8 NDUFB2 NDUFC2 NDUFS5 NENF NEXN NFE2L2 NFE2L3 NFKBIZ NHERF1 NHLRC3 NICOL1 NKG7 NMI NOP10 NOP53 NPC2 NPLOC4 NR4A1 NRG1 NRGN NTAN1 NUB1 OAS1 OAS2 OAS3 OASL OAZ2 OLIG1 OSBPL8 OTULIN P2RX1 P2RX4 PABPC1 PADI2 PADI4 PAG1 PANK2 PARP12 PARP14 PARP8 PARP9 PCBP2 PCSK7 PDIA3 PDXK PELI1 PER1 PEX26 PGAM1 PGD PGLS PGPEP1 PHC2 PID1 PIGM PIM3 PLAAT3 PLAAT4 PLCL2 PLEK PLEKHA3 PLEKHF2 PLEKHO1 PLK3 PLPPR2 PLSCR1 PLXDC2 PNISR PNN PNRC1 POLD4 POLR2J3 POMP PPBP PPIA PPM1G PPP1R15A PPP2CB PPP4R3A PPT1 PRAM1 PRDX1 PRELID1 PRPF8 PSMA4 PSMB6 PSMB8 PSMB9 PSME1 PSME2 PSTPIP2 PTDSS1 PTGS2 PTK2B PTP4A2 PTPN22 PTPRA PTPRC PTPRE PTRHD1 PXN PYGL QKI R3HDM2 RAB11B RAB13 RAB24 RAB27A RAB32 RAB5IF RAB8A RABGAP1L RAC1 RAD23B RAE1 RALBP1 RAP1B RASGEF1B RB1 RBM17 RBM3 RBM4 RBM47 RBP7 RBX1 RELB RETN REX1BD RFLNB RGS2 RIGI RNASEK RNASET2 RNF125 RNF13 RNF145 RNF149 RNF213 RNF44 ROCK1 ROMO1 RPH3A RPL11 RPL17 RPL22 RPL27A RPL3 RPL31 RPL36A RPL37A RPL38 RPL39 RPL4 RPL41 RPL5 RPL6 RPL7 RPL9 RPLP0 RPLP1 RPS19 RPS20 RPS23 RPS24 RPS26 RPS27 RPS27A RPS29 RPS3 RPS3A RPS4Y1 RPS5 RPS8 RPS9 RRAS RRP36 RSAD2 RSL1D1 RSRP1 RTF1 RTN4 RUNX3 RXRA S100A10 S100A11 S100A4 S100A6 S100A8 S100Z S1PR3 SAMD4A SAMD9 SAMD9L SARAF SCARB2 SCO2 SDF4 SECTM1 SELENOS SELPLG SERF2 SERP1 SERPINA1 SET SETX SF1 SFXN5 SGMS2 SH3GLB1 SIGLEC1 SIGLEC10 SIGLEC14 SIGLEC7 SIRAL2 SIRPB1 SLAIN2 SLAMF7 SLC16A3 SLC24A4 SLC2A3 SLC8A1 SLFN11 SLFN5 SMAP2 SMCHD1 SNX10 SNX2 SNX29 SOCS3 SOD1 SORL1 SOX4 SPAG9 SPI1 SPTLC2 SRP14 SRRM2 SRSF6 SRSF9 SSB SSNA1 ST3GAL5 STAB1 STAT1 STAT2 STEAP4 STUB1 STX4 STXBP2 SUDS3 SUGP2 SURF1 TAF10 TAF7 TAGAP TAGLN2 TAP1 TBC1D9 TGFBI TGFBR2 TIPARP TKT TLE3 TM9SF3 TMEM123 TMEM160 TMEM176A TMEM176B TMEM59 TMEM91 TMSB10 TMT1A TNFAIP3 TNFSF10 TNFSF13B TNIP2 TNRC18 TNRC6B TPCN1 TPGS1 TPM4 TPPP3 TPT1 TRA2B TRADD TRIM22 TSC22D3 TTC14 TTC39C TTC7A TUBA1B TUT7 TXN TXNIP TXNL4A TYMP UBAC1 UBB UBC UBE2D1 UBE2G2 UBE2L3 UBE2L6 UBE2M UBE2S UBXN11 UNC93B1 USP15 UTRN UTY UVRAG VAMP5 VAPA VAV3 VCAN VIM VMP1 VNN2 VPS29 VPS8 VRK2 VSIR VSTM1 WASHC2C WDR74 XAF1 YBX1 YBX3 YWHAH YWHAZ YY1 ZDHHC20 ZFP36 ZFP36L1 ZFP36L2 ZNF207 ZNF281

Column: mmc1.xlsx-Table_S12-Table_S12_The_differentially_expressed_genes_for_CD14_CD16_Mono
Genes (587): AAK1 ABHD14B ABTB1 ACAP1 ACCS ADPGK AFF1 AGL AGO2 AGO3 AGTPBP1 AGTRAP AIP AKNA ALDH2 ALYREF AMPD2 ANAPC5 ANKRD10 ANKRD11 ANKRD13D ANKRD44 ANPEP ANXA11 AOAH AP3S2 AP5Z1 APAF1 APEX1 APOBEC3A APPBP2 ARAP1 ARHGAP4 ARHGDIA ARHGEF2 ARID1A ARID2 ARID4B ARL4C ARL6IP1 ARMH1 ASH1L ATF6B ATM ATP5F1D ATP6AP2 ATRX ATXN7L1 B2M BABAM2 BAZ2B BCL11B BCL2L11 BCLAF1 BECN1 BNIP3L BOD1L1 BORCS7 BPTF BRWD1 BSG BTG1 BUB3 BZW2 C19orf25 CALHM6 CAMK4 CARD19 CAVIN2 CBR4 CBX6 CCDC88A CCDC88B CCNT2 CCNY CCR7 CCZ1 CD14 CD300LF CD302 CD33 CD3E CD4 CD81 CD93 CDC25B CDC42EP3 CDK12 CDV3 CELF1 CEP85L CERK CHCHD10 CHD4 CHD8 CHSY1 CIZ1 CKAP4 CLEC2D CLEC4A CLEC7A CLPTM1L CLTC CNBP CNOT6L CNPY3 COPS3 CORO7 CPNE1 CREB3L2 CREBBP CRIP1 CRKL CRLF3 CSF3R CSNK1E CSNK2B CST3 CTSA CTSD CUL3 CYFIP2 CYP1B1 CYP27A1 CYTH4 DAZAP2 DCXR DDT DDX17 DDX3Y DENND2D DENND4C DGCR2 DGKD DGKZ DIDO1 DNAJB11 DNAJB6 DNASE1 DPP7 DSTYK DUS1L DUSP6 DVL3 EEF1A1 EEF2 EEIG1 EFCAB14 EFHD2 EGR1 EHMT2 EIF1AY EIF3B EIF3F EIF3H EIF3L EIF3M EIF4A1 EIF4B EIF4E3 ELMOD3 EMD EML4 EMP3 EPN1 EPSTI1 ERAP2 ETV6 EVL EXOC4 EZH1 F13A1 FASTKD4 FBXW2 FCMR FES FGD3 FLYWCH2 FMNL1 FNDC3B FOS FOSB FOXN3 FOXO3 FOXP1 FRG1 FRMD8 FRY FRYL FTH1 GABARAP GASK1B GCA GCC2 GINM1 GIT2 GK5 GNAS GNL3 GPAT3 GPRIN3 GPX1 GPX4 GRAP2 GRINA GRK2 GTF2F1 HDAC1 HDGF HECTD1 HELZ HEXA HIP1 HIPK2 HLA-A HLA-C HLA-DMB HLA-DPA1 HLA-DQA2 HLA-DQB1 HLA-DRB5 HM13 HNMT HPS1 HSPA5 IDS IFI27 IFI44L IFI6 IFITM2 IFITM3 IGF2R IGSF6 IL16 IL17RA IL6R ILF3 INPP5D IQSEC1 IRF2BP2 ISG15 ITGAM ITGB1BP1 ITM2B JAML JUN JUND KANSL1 KARS1 KAT6B KCNK6 KCTD12 KCTD20 KDM5D KHSRP KIAA0586 KLF13 KMT2A KMT2C KMT2E LAIR1 LAMTOR1 LAMTOR4 LAT LAT2 LBR LCK LDHB LEF1 LENG8 LGALS8 LITAF LNPEP LPIN1 LRCH4 LRP10 LTN1 LUC7L2 LUC7L3 LY6E LY86 LYST LYZ M6PR MAL MAN1A2 MAN1B1 MAN2A1 MAN2C1 MAP2K2 MAP3K3 MAP4K2 MAPK1 MAU2 MAVS MAZ MBTPS1 MDM4 MED13L MEGF9 METTL9 MFF MID1IP1 MLXIP MPPE1 MRE11 MRTFA MSI2 MT-ATP6 MT-ATP8 MT-CO1 MT-CO2 MT-CO3 MT-CYB MT-ND1 MT-ND2 MT-ND3 MT-ND4 MT-ND4L MT-ND5 MT2A MTF2 MTMR3 MYO1F MYO9B NAIP NBR1 NCBP2 NCBP3 NCF4 NCKAP1L NCKAP5L NDUFA11 NDUFB11 NELFCD NFATC2IP NFATC3 NFIC NHERF1 NICOL1 NINJ1 NKG7 NLRC3 NOAZFP NOSIP NPIPB5 NPLOC4 NR4A1 NRGN NSA2 NT5DC1 NUCB2 NUMB NUP214 OAZ2 OGA OGFRL1 OSBPL2 OXA1L PA2G4 PABPC1 PABPN1 PADI4 PARP8 PCBP2 PCM1 PCNX1 PCSK7 PDE7A PDIA4 PDK1 PGAM1 PGD PHC2 PHC3 PHIP PIAS1 PKM PLEKHB2 PLK3 PNISR PNRC1 POLE3 POLE4 POLM POLR2J3 PPBP PPP1CA PPP1R15A PPP1R15B PPP1R2 PPP2CA PRCP PREX1 PRKAA1 PRKCB PRMT2 PRPF40A PRPF8 PRSS23 PSD4 PSMB7 PSMD4 PSME4 PTAFR PTGDS PTK2B PUM2 PYGL QKI RAB27A RAB37 RACK1 RAD23A RALGAPA1 RANBP2 RASSF2 RBBP7 RBM33 RBM4 RBM5 RBP7 RCBTB2 RETN RFC1 RGS2 RNF44 RNPS1 RORA RPL17 RPL18 RPL22L1 RPL27A RPL39 RPL4 RPL6 RPL7 RPL9 RPLP1 RPN1 RPS19 RPS26 RPS27A RPS3A RPS4Y1 RPS8 RSBN1 RSRP1 RXRA S100A10 S100A11 S100A12 S100A6 S100A8 S100A9 SAFB2 SAMD4B SATB1 SBNO1 SCLT1 SCNM1 SEC16A SEC23A SECISBP2 SEPTIN1 SEPTIN9 SERINC5 SETD5 SF1 SF3B3 SH3BP2 SIAH2 SIGLEC7 SIRAL2 SIRPB1 SIVA1 SKIC3 SLC11A1 SLC15A3 SLC16A3 SLC25A45 SLC2A3 SLC35B1 SLC7A6 SMAD2 SMARCC2 SMDT1 SNRK SNRNP200 SNRPA SOAT1 SORL1 SOS1 SPG11 SPOCK2 STAB1 STX16 STXBP2 SUGP2 SULF2 SULT1A1 SYK TAOK1 TAOK3 TASOR TATDN1 TCERG1 TCF7 TDG TECPR1 TET2 TGFBI TGOLN2 THOC7 TIAL1 TKT TLE4 TMC8 TMEM160 TMEM167A TMEM176A TMEM176B TMEM219 TMEM245 TMEM91 TMSB10 TNKS TNRC18 TNRC6B TPCN1 TPST2 TPT1 TRABD TRABD2A TRIM11 TRIM26 TRIP11 TRPC4AP TSC1 TSC2 TSC22D4 TSNAX TSPAN14 TSPAN32 TTC14 TTC3 TTC32 TUG1 TXNIP TYMP UBE2F UBE2I UBE2M UBXN11 USF2 UTY UXT VCAN VDAC2 VIM VMA21 VNN2 VPS13C VPS53 VSIR VTA1 VTI1A WDR26 WDR73 WDR74 WDR82 WNK1 XAF1 XIAP XRN2 YBX1 YIPF4 YLPM1 ZAP70 ZBED11 ZBTB44 ZC3H18 ZFP36L1 ZNF106 ZNF207 ZNF655 ZNF91

Column: mmc1.xlsx-Table_S13-Table_S13_The_differentially_expressed_genes_for_CD16_Mono
Genes (454): ABRACL ACAA1 ACBD3 ACP5 ACTB ACTG1 ADK AIF1 AKIRIN2 AKR7A2 ALYREF ANKRD11 ANKRD13D ANPEP ANTKMT ANXA1 APOBEC3A APOL6 ARHGAP4 ARL4C ARPC3 ASCL2 ATF6B ATP1B3 ATP5F1D ATP5MK ATP6V0E1 B2M BAG1 BATF3 BCL2A1 BCL7C BIRC3 BLOC1S1 BTG1 BTG2 C1QBP C3AR1 CALHM6 CALM1 CARD16 CAST CAVIN2 CBX6 CCDC85B CCR2 CCSAP CD14 CD163 CD300E CD63 CD93 CDKN1A CDKN2D CEACAM3 CEBPB CFD CHCHD10 CHMP4B CLEC12A CLEC2B CLEC4F CLIC1 CLTB CLU CMPK2 COX7A2 COXFA4 CPNE1 CPT1A CRIP1 CSF3R CST3 CSTB CTBP1 CTSD CTSL CTSZ CX3CR1 CYBA CYBRD1 CYTH4 CYTIP DDB2 DDX17 DDX3Y DEK DHRS9 DNAJC1 DRAP1 DUSP1 DYNLT1 EEF1A1 EEF1B2 EEF2 EFHD2 EGR1 EGR2 EGR3 EHBP1L1 EIF1 EIF1AY EIF3F EIF3L EIF4B EMB EMP3 ENO1 EPSTI1 ERAP2 EVA1B F13A1 FAM174C FAM241A FBP1 FCGR3A FDX1 FMNL2 FOSB FRAT2 FTH1 FTL GABARAP GBP1 GBP2 GBP3 GBP4 GBP5 GCH1 GIMAP2 GIMAP4 GIMAP7 GMFG GNAI2 GNG11 GNG5 GPRIN3 GPX4 GUCY1A1 H1-2 H2AZ2 H3-3A HCLS1 HEBP2 HERC5 HES4 HHEX HLA-A HLA-C HLA-DPA1 HLA-DPB1 HLA-DQA2 HLA-DQB1 HLA-DRB1 HLA-DRB5 HLA-F HMGN2 HNRNPAB HNRNPD HSP90AA1 HSP90B1 HSPA1B ICAM2 ICAM3 IER2 IFI16 IFI27 IFI35 IFI44 IFI44L IFI6 IFIH1 IFIT1 IFIT2 IFIT3 IFITM1 IFITM2 IFITM3 IFNGR2 IGFBP7 IL3RA ING2 INPP5D IQGAP2 ISG15 ISG20 ITGAE ITGB2 ITM2B JAK1 JAK2 JAML JDP2 JUNB JUND KDM1B KHDC4 KLF10 KLF13 KLF2 KLF3 KRAS KRT10 LACTB LAP3 LGALS3 LGALS3BP LMNA LPAR6 LRRFIP1 LST1 LTA4H LY6E LY96 LYL1 LYSMD2 LYST LYZ MAFB MAP2K2 MAP4K4 MBD3 MCUB MDM4 MGST3 MLXIP MNDA MRPL41 MRPS18C MS4A4A MS4A7 MSR1 MT-ATP6 MT-ATP8 MT-CO1 MT-CO2 MT-CO3 MT-CYB MT-ND1 MT-ND2 MT-ND3 MT-ND4 MT-ND4L MT-ND5 MT2A MTDH MTSS1 MX1 MXD1 MYD88 MYL12A MYL12B MYO1F MYO9B MZT2B NAMPT NAPRT NCF1 NDFIP1 NDUFA12 NDUFAF8 NDUFC2 NENF NEXN NFATC2IP NFE2L2 NFE2L3 NICOL1 NINJ1 NMI NOP53 NPIPB5 NRBF2 NRGN NT5C NTAN1 NUDT2 OAS3 P2RY13 PABPC1 PARP9 PCBP2 PF4 PFDN5 PGAM1 PGLS PKM PLAAT4 PLAC8 PLEKHA3 PLEKHO1 PLIN2 PNISR PNN PNRC1 POLR2J3 PPBP PPM1G PPP1R15A PRDX1 PRELID1 PRMT2IP PSMA4 PSMA7 PSMB9 PSME1 PSME2 PTP4A2 QKI RAB24 RAB5IF RABGAP1L RACK1 RALBP1 RASGEF1B RBM3 RBX1 RETN REX1BD RHOB RHOF RNASET2 RNF145 RNF149 RNF19B RPL11 RPL17 RPL18 RPL22 RPL26 RPL27A RPL3 RPL32 RPL34 RPL35A RPL39 RPL4 RPL41 RPL5 RPL6 RPL7 RPL7A RPL9 RPLP0 RPLP1 RPLP2 RPS12 RPS13 RPS14 RPS18 RPS20 RPS26 RPS27L RPS3A RPS4Y1 RPS5 RPS6 RPS6KA4 RPS8 RRAS RSAD2 RSRP1 RTN4 RUFY1 RXRA S100A10 S100A11 S100A12 S100A4 S100A6 S100A8 S100A9 SAMD9 SAMD9L SAMHD1 SECTM1 SERF2 SERINC5 SERP1 SERPING1 SET SIDT2 SIGLEC1 SIRAL2 SIRPB1 SLAMF7 SLC25A6 SLFN5 SMCHD1 SNX10 SOCS3 SPI1 SRRM2 SRSF6 SRSF9 SSNA1 SSRP1 STAB1 STAT1 STUB1 STXBP2 TAF10 TAGAP TAGLN2 TAP1 TBXAS1 TERF2IP TGFBI TGFBR2 TIMP1 TMC8 TMEM160 TMEM176A TMEM176B TMSB10 TNFSF10 TNFSF13B TNIP2 TNNI2 TNS3 TPD52L2 TPPP3 TPT1 TRADD TRAF3IP3 TRPS1 TSC22D3 TSPO TSTD1 TTC39C TUT7 TXN TXNIP TXNL4A TXNRD2 TYMP TYROBP UBB UNC93B1 UTY VAMP5 VASH1 VENTX VHL VIM VMO1 VSTM1 XAF1 YBX1 YWHAH ZFAND5 ZFP36L2 ZNF207 ZNF706
